Paper: PMC9552713
Source: Rummagene, which extracts columns of genes from supplementary tables. Genes are given as human symbols even where the study used another organism, and not in the table's order.

Column: 10930_2022_10081_MOESM1_ESM.xlsx-Upregulated-Protein_Name
Caption: Supplementary file 1 (xlsx 209 KB)
Genes (545): ABI2, ACLY, ACOT7, ACTB, ACTN1, ACVR1, ADAM17, ADAR, ADRM1, ADSL, AEBP1, AIMP2, ALG3, ANP32A, AOC1, AP2M1, APBB2, AQP1, ARPC1B, ARSL, ASS1, ATF1, ATIC, ATP13A3, ATP1B3, ATP2A2, ATP5MC2, ATP6V1C1, ATXN10, ATXN2, AXIN1, BAK1, BARD1, BCAP31, BDKRB2, BLTP2, BMI1, BMP1, BPTF, BRCA2, BRD3, BZW1, C11orf58, C1QBP, C2, C3, C5AR1, CAD, CALM3, CAMK2G, CAMLG, CBFB, CBX1, CBX3, CCNA2, CCNB1, CCNF, CCT4, CCT5, CCT6A, CD9, CDC25B, CDH11, CDK11B, CDK2, CDK4, CDKN3, CEBPB, CENPE, CFL1, CHD4, CHERP, CKS1B, CKS2, CLIC1, CLNS1A, CLPP, CLTC, CNN2, CNP, COASY, COG2, COL18A1, COL1A1, COL1A2, COL3A1, COL4A1, COL4A2, COL5A2, COL6A3, COPB1, COX6C, CPNE2, CRABP2, CREBBP, CSE1L, CSNK2B, CST4, CSTF1, CSTF2, CTNNB1, CTPS1, CTSK, CTSL, CUL2, CXCL8, CYB561, CYP27A1, CYP2B6, DARS1, DDX1, DDX10, DDX39A, DFFA, DGKZ, DHX9, DNAJA1, DNAJC25-GNG10, DNASE1L1, DNM1, DNM1L, DPYSL2, E2F3, ECPAS, EDNRA, EEF1D, EEF2, EFNA1, EFR3A, EGR2, EHMT2, EIF2S2, EIF3B, EIF3CL, EIF3E, EIF4A1, EIF4A3, EIF4G1, ELOC, EMG1, ENO1, EPCAM, EPHB2, ERF, ERH, ESD, ETV4, EWSR1, EXT2, EZH2, FAP, FBL, FDPS, FEN1, FEZ2, FGFR4, FLAD1, FN1, FNTA, FOXM1, FSCN1, FUBP1, FUBP3, FXR1, GAPDH, GDF15, GDI1, GEM, GET3, GGH, GINS1, GLO1, GM2A, GNAI2, GNB2, GPI, GRB7, GSTO1, GSTP1, GUCY1B1, H2AC6, H2AX, HELZ, HEXB, HIF1A, HINT1, HMBS, HMGA1, HMGB1, HMGB2, HMGN1, HNRNPA0, HNRNPA1, HNRNPA2B1, HNRNPAB, HNRNPC, HNRNPK, HNRNPU, HOXA1, HOXB7, HOXC6, HRAS, HSF1, HSP90AA1, HSP90AB1, HSPA1B, HSPA4, HSPA5, HSPA9, HSPB1, HSPD1, HSPE1, HSPG2, HSPH1, HTRA1, HYOU1, IFI6, IFNGR1, IGF2R, IGFBP4, IGFBP7, IL32, IL6, ILF2, ILF3, INHBA, IPO5, IRAK1, ITGA5, ITGB1, ITGB5, JADE3, JAG1, KARS1, KAT6A, KHSRP, KIF11, KIF14, KIF2C, KPNA2, KPNB1, KRT17, KRT18, KRT7, LAGE3, LAMB1, LAMP1, LAMP2, LBR, LDHA, LGALS1, LGALS8, LIF, LIG1, LIMK1, LOXL2, LRRC41, LSR, LTBP1, LTBP2, LUM, LY6E, MAN2B1, MAP2K1, MAP3K11, MAP4, MAPK14, MAPRE1, MARCKSL1, MBTPS1, MCM3, MCM4, MCM6, MCM7, MDK, MEST, MIPEP, MKI67, MMD, MMP3, MOB1A, MORF4L2, MPST, MRPL3, MRPL58, MRPS12, MSH2, MTA1, MYBL2, NAA10, NACA, NAE1, NAP1L1, NASP, NCOA6, NCOR2, NEB, NEK2, NEK3, NFIL3, NID2, NKRF, NME1, NMI, NOLC1, NONO, NRAS, NREP, NRIP1, NTHL1, NUCLEOLIN, NUP62, NUTF2P4, P4HA1, PABPC1, PAICS, PARP1, PCNA, PCOLCE, PDIA6, PDXK, PFN1, PFN2, PGK1, PHB1, PIGF, PKM, PLAU, PLCB3, PLS3, PNO1, POLA2, POLD2, PON2, PPAT, PPFIA1, PPIB, PPP2R1A, PPP2R5D, PPP4C, PPT1, PRCC, PRDX1, PRDX3, PRKCSH, PRKDC, PRMT5, PROCR, PRPSAP1, PSEN1, PSG11, PSMA3, PSMA5, PSMB1, PSMB2, PSMB3, PSMB4, PSMB7, PSMC1, PSMC2, PSMC5, PSMC6, PSMD11, PSMD12, PSMD14, PSMD4, PTGES3, PTGS2, PTK7, PTP4A1, PTPN12, PTPN2, PTPRF, PUF60, PUM1, PUM3, PWP1, R3HDM1, RAB31, RABEPK, RAD21, RAD23A, RAE1, RALBP1, RALY, RANBP1, RBBP7, RBM42, RBP1, RBPJ, RCN1, RELA, RFC4, RGS16, RO60, RPA1, RPA2, RPA3, RPL11, RPL17, RPL24, RPL7A, RPL8, RPLP1, RPN1, RPN2, RPS11, RPS12, RPS19, RPS27, RPS3, RPS5, RPS7, RPSA, RRAD, RRM1, RRP1B, RRS1, RUNX1, S100A10, S100A11, SAFB, SAP18, SDF2, SEC24C, SELE, SEM1, SEPHS1, SEPTIN7, SERPINH1, SETSIP, SF3B2, SIRPA, SLBP, SLC20A1, SLC20A2, SLC25A1, SLC35A2, SLC35F6, SLC39A6, SLC39A7, SMARCA4, SMC1A, SMS, SMTN, SNRPA, SNRPB, SNRPB2, SNRPE, SNRPF, SNRPG, SOX4, SOX9, SPARC, SPP1, SPTAN1, SRI, SRM, SRP72, SRP9, SSB, SSRP1, STAT1, STIL, STIP1, STK3, STMN1, SUMO1, SUMO3, SUZ12, TAF11, TAF12, TAF6, TBCB, TEAD4, TERF1, TFDP2, TFE3, TFF3, TFRC, TGFBI, TGIF1, THBS2, THOC1, THOP1, THY1, TIAL1, TKT, TM9SF4, TMSB10, TNFAIP1, TNFRSF25, TNFRSF4, TOB2, TOMM20, TOP1, TOP2A, TPM2, TRAP1, TRIM28, TRIP10, TRIP13, TSFM, TSN, TSPAN3, TTK, TUBA1A, TUBB, TYMS, UBE2A, UBE2C, UBE2N, UBE2S, UBL4A, UBTF, UBXN4, UCHL3, UMPS, UNG, UPP1, USP14, USP9X, VAMP7, VARS1, VASP, VBP1, VCAN, VCL, VGLL4, VIL1, WDR43, WNT5A, XPO1, XRCC6, YAP1, YBX1, YBX3, YWHAB, YWHAE, YWHAQ, YY1, ZNF146, ZNF239, ZNF320, ZYX

Column: 10930_2022_10081_MOESM1_ESM.xlsx-downregulated-Protein_Name
Caption: Supplementary file 1 (xlsx 209 KB)
Genes (563): AADAC, AAMP, ABCB5, ABLIM1, ACADSB, ACADVL, ACAT1, ACO2, ACRV1, ACSL1, ACTB, ADA, ADCY1, ADCYAP1, ADD1, ADGRG2, ADH1B, ADH1C, ADH7, ADRB3, AGER, AGTR1, AHNAK, AKR1A1, AKR1C1, ALCAM, ALDH1A1, ALDH2, ALDH3A1, ALDH3A2, ALDH6A1, ALPL, ALX1, AMPD1, AMT, ANG, ANGPT1, AOX1, APLP1, APOA2, AQP3, ARAF, ARFIP2, ARHGAP25, ARHGAP45, ARHGEF2, ARHGEF6, ARSD, ATF6B, ATP2A1, ATP2A3, ATP4A, ATP4B, ATP5PB, ATP5PO, ATP6V1E1, ATRX, AVPR1B, BAD, BBS9, BCL2, BDKRB1, BFSP1, BIRC3, BLVRB, BNIP3, BTG2, BTK, C6, C7, CA2, CA8, CA9, CALCB, CALCR, CAPN2, CASP3, CBR1, CCKBR, CCL13, CCL19, CCL22, CCR3, CCR7, CCR9, CD19, CD1D, CD36, CD3E, CD48, CD52, CD79A, CD80, CDH15, CDK13, CDR2L, CDSN, CEACAM4, CELA3B, CENPC, CENPI, CFD, CHGA, CHGB, CHKA, CHKB, CHRM1, CHRM4, CHRNA7, CITED2, CKB, CKMT2, CLCNKA, CLDN5, CLEC3B, COL14A1, COL16A1, COL2A1, COL9A2, COX7C, COX8A, CPA2, CPE, CREB1, CRYGD, CSN2, CSN3, CSNK2A2, CTLA4, CTSE, CXCL12, CYB5A, CYFIP2, CYP2A6, CYP2C18, CYP2C19, CYP2C9, CYP3A7-CYP3A51P, CYTH1, CYTH2, CYTIP, DAZ4, DBT, DCTD, DCTN2, DEFA5, DEFB4B, DGKA, DGKD, DHPS, DLG2, DNASE1L3, DOCK2, DPT, DRD1, DSC2, DSC3, DUSP4, EBF1, EFNB3, ELL2, ELOA, ENPP2, EOLA2, ETFDH, EVI2B, EYA2, F13A1, FABP4, FBP1, FCGBP, FEV, FGR, FHL1, FKBP2, FKBP5, FLT1, FMO5, FOLR1, FOXI1, FUCA1, FUT1, FUT2, FUT3, FUT5, FUT8, FXYD2, G6PD, GABRA1, GABRA3, GABRB3, GADD45A, GALE, GCM1, GFAP, GFI1, GH2, GHR, GJA5, GLUL, GNAO1, GNAT1, GNAT2, GNB3, GNG4, GNLY, GOT1, GPD1L, GPER1, GPLD1, GPR3, GPT, GPX3, GRK2, GRK6, GSTA1, GSTZ1, GZMM, H2AC15, HACL2, HADH, HAPLN1, HARS2, HBEGF, HERC1, HK1, HLA-DOA, HLA-DOB, HMGCL, HMGCS1, HNRNPM, HPGD, HPN, HSD17B4, HSPA13, HTN1, HTR1E, HTR2C, HTR7, HTT, HYAL1, ID1, ID3, ID4, IDUA, IFNAR1, IGF1, IGFBP2, IGH, IGK, IGL, IGLL5, IKBKE, IL10, IL1R2, IL23A, IL2RB, IMPDH1, INPP5J, IQGAP2, IRAG2, IRF4, IRF5, ISG20, ITGA7, ITIH4, ITK, ITPK1, ITPKA, JCHAIN, JUND, KCNA1, KCNJ15, KCNJ2, KCNMA1, KCNQ1, KDM5D, KIAA0513, KIT, KLF4, KLF9, KRT20, KRT32, KRT35, KRTAP1-1, LCK, LGALS1, LGALS9, LGMN, LIMK2, LIPF, LMOD1, LPIN2, LRRC14, LRRC17, LTF, LTK, LY9, LYST, LYZ, MADD, MAG, MAGI1, MAL, MAOA, MAP1A, MAP3K5, MAP4K1, MAPK3, MAPKAPK2, MARF1, MAS1L, MCC, MDH1, ME1, ME2, MEF2C, MEP1B, METTL1, MFAP1, MFAP4, MIA3, MLLT3, MME, MMP13, MMP16, MMP19, MOG, MS4A1, MSMB, MST1R, MT1F, MT1G, MT2A, MTAP, MTM1, MTR, MUC5AC, MVK, MX2, MYCL, MYL2, MYL5, MYO5A, MYOC, NAGLU, NAIP, NCF1, NCF4, NCSTN, NDUFV3, NEFL, NELL2, NFIC, NME1, NOS2, NOVA1, NQO1, NR0B1, NR0B2, NR1I3, NR2C1, NR2F6, NR3C1, NR3C2, NXF1, OAS1, OLFM1, OMP, OPRM1, OR1G1, OTUD4, OXCT1, OXT, P2RX1, P2RX3, P2RX5, P2RY10, P2RY14, P4HB, PAFAH1B1, PAFAH2, PALM, PAX6, PBX2, PCCA, PDE4A, PDIA2, PDK2, PDK4, PGA4, PGC, PHB2, PHOX2B, PICALM, PIGR, PKIA, PLCB2, PLCB4, PLCD1, PLCG2, PLCL1, PLN, PLPP3, PMM1, PNLIPRP2, PNOC, PNPLA4, PORCN, POU2AF1, POU5F1, PPP2R3A, PRDM2, PRKACB, PRKACG, PRKAR2B, PRKCB, PRKCD, PRR15L, PRSS8, PTGER2, PTGER3, PTGR1, PTK2B, PTK6, PTPN1, PTPRC, PTPRN2, PTPRR, PUM2, QSOX1, RAB27A, RAB27B, RAB33A, RAB5A, RABGGTA, RAC2, RBP3, REEP5, REG1A, RFC1, RGS7, RHOD, RIPK1, RNASE1, RNF10, ROR1, RPL37, S100P, SCN1B, SEC14L1, SEC61B, SECISBP2L, SELENBP1, SELP, SERPINC1, SGK1, SHMT1, SIRPA, SLA, SLC12A1, SLC15A2, SLC17A2, SLC18A1, SLC2A4, SLC31A2, SLC4A11, SLC5A5, SLC9A1, SLCO2A1, SMPD1, SMPDL3B, SNAPC2, SNAPC3, SNCA, SNURF, SP1, SP110, SP4, SPAG1, SPIB, SPINK1, SPINK2, SRPX, SSR4, SST, SSTR1, SSTR4, STAB1, STAT1, STAT4, STXBP2, SULT1C2, SULT2A1, SURF1, TAF1, TAGLN, TARP, TAT, TBXA2R, TCF20, TCF3, TCHH, TERF1, TFAM, TFF1, TFPI2, THBD, THRA, TLE4, TLE5, TMEM115, TMEM187, TMPRSS15, TMSB4X, TNFRSF11B, TNFRSF14, TNFRSF17, TNXB, TRADD, TRAPPC10, TRB, TRD, TRIP11, TRO, TSC22D3, TSPO, TST, TTC1, TXN2, TXNIP, UBA7, UGT2B15, UROD, USP11, UTRN, VAMP1, VAMP3, VAV1, VIP, WIPF1, WWOX, WWP2, XBP1, XK, XPA, YJU2B, YME1L1, YWHAZ, ZFP36L1, ZKSCAN7, ZNF117, ZNF132, ZNF134, ZNF177, ZNF185, ZNF211, ZNF592, ZNF76, ZNF787, ZNF8, ZP2, ZSCAN26

Column: 10930_2022_Article_10081.nxml--Protein_name
Caption: proteins present in up- and down-regulated PPI network with respect to HPRD database release **9**  The top 20 hub proteins with their degree and regulationCREBBPCTNNB1CASP3YWHABYWHAZEWSR1MAPK3RELALCKPRKCDACTBHSP90AA1YWHAQSTAT1CDK2PCNABCL2FN1PTK2BXRCC6
Genes (20): ACTB, BCL2, CASP3, CDK2, CREBBP, CTNNB1, EWSR1, FN1, HSP90AA1, LCK, MAPK3, PCNA, PRKCD, PTK2B, RELA, STAT1, XRCC6, YWHAB, YWHAQ, YWHAZ

Column: 10930_2022_10081_MOESM2_ESM.xlsx-Up_PPI-node1
Caption: Supplementary file 2 (xlsx 46 KB)
Genes (313): ACLY, ACTB, ACTN1, ACVR1, ADAM17, ADAR, ADRM1, ADSL, AHCY, AIMP2, ALG3, AOC1, AP2M1, ATF1, ATIC, ATP6V1C1, ATXN2, AXIN1, BARD1, BCAP31, BMI1, BMP1, BMS1, BPTF, BRCA2, C1QBP, C5AR1, CAD, CALM3, CAMK2G, CBFB, CBX1, CBX3, CCNA2, CCNB1, CCNF, CCT4, CCT5, CCT6A, CD9, CDC123, CDC14A, CDC20, CDC25B, CDH11, CDK2, CDK4, CEBPB, CENPE, CFL1, CHD4, CHERP, CKS1B, CLNS1A, CLTC, CNN2, COL18A1, COL1A1, COL1A2, COL3A1, COL4A1, COL4A2, COPB1, CPNE2, CREBBP, CSE1L, CSNK2B, CSTF1, CSTF2, CTNNB1, CTPS1, CTSK, CUL2, CXCL8, DARS1, DDX1, DDX10, DDX39A, DHX9, DNAJA1, DNM1, E2F3, EBNA1BP2, ECPAS, EEF1D, EEF2, EHMT2, EIF2B2, EIF2S1, EIF2S2, EIF3B, EIF3CL, EIF3E, EIF4A1, EIF4A3, EIF4G1, EMG1, ENO1, ERH, ESD, EWSR1, EXT2, EZH2, FBL, FDPS, FEN1, FN1, FNTA, FSCN1, FUBP1, FUBP3, FXR1, GAPDH, GDI1, GET3, GINS1, GNAI2, GNB2, GPI, GSTO1, GSTP1, H2AC6, H2AX, HIF1A, HMGA1, HMGB1, HMGB2, HNRNPA0, HNRNPA1, HNRNPA2B1, HNRNPAB, HNRNPC, HNRNPK, HNRNPU, HOXB7, HRAS, HSD17B10, HSF1, HSP90AA1, HSP90AB1, HSPA1B, HSPA4, HSPA5, HSPA9, HSPD1, HSPE1, HSPG2, HSPH1, IFNGR1, ILF2, ILF3, IPO5, IRAK1, ITGA5, ITGB1, JAG1, KARS1, KAT6A, KIF11, KIF2C, KPNA2, KPNB1, KRT18, LAGE3, LAMP2, LDHA, LIG1, LRRC41, MAP2K1, MAPRE1, MCM3, MCM4, MCM6, MCM7, MKI67, MOB1A, MORF4L2, MRPL3, MRPL58, MRPS12, MSH2, MTA1, NAA10, NACA, NAP1L1, NASP, NCOA6, NCOR2, NME1, NOLC1, NONO, NUCLEOLIN, NUP62, NUP88, PABPC1, PAICS, PARP1, PCBP1, PCNA, PDIA6, PFN1, PFN2, PGK1, PHB1, PKM, PLS3, PNO1, POLA2, PPFIA1, PPIB, PPP2R1A, PPP2R5D, PPP4C, PRDX1, PRKDC, PRMT5, PSMA3, PSMA5, PSMB1, PSMB2, PSMB3, PSMB4, PSMB7, PSMC1, PSMC2, PSMC5, PSMC6, PSMD11, PSMD12, PSMD14, PSMD4, PTGES3, PTGS2, PTMA, PTPN2, PUF60, PUM1, PUM3, PWP1, RAD21, RAD23A, RAE1, RANBP1, RBBP7, RBM42, RCN1, RELA, RFC4, RPA1, RPA2, RPA3, RPL11, RPL13, RPL17, RPL24, RPL7A, RPL8, RPLP1, RPN1, RPS11, RPS12, RPS19, RPS26, RPS27, RPS3, RPS5, RPS7, RPSA, RRP1B, RUNX1, SAP18, SF3B2, SMARCA4, SMC1A, SNRPA, SNRPB, SNRPB2, SNRPD3, SNRPE, SNRPF, SPTAN1, SRI, SRP72, SSB, SSRP1, STAT1, STIP1, STK3, STMN1, SUMO1, SUMO2, TAF11, TAF12, TBCB, TEAD4, THY1, TKT, TOP1, TOP2A, TRIP13, TTK, TUBA1A, TUBB, TYMS, UBE2A, UBE2C, UCHL3, USP9X, VASP, YAP1, YBX1, YWHAB, YWHAE

Column: 10930_2022_10081_MOESM2_ESM.xlsx-Up_PPI-node2
Caption: Supplementary file 2 (xlsx 46 KB)
Genes (324): ACTN1, ATIC, ATP6V1G2, BRCA2, CAMK2G, CAMLG, CBX1, CBX3, CCNA2, CCNB1, CCT4, CCT5, CCT6A, CD9, CDC14A, CDC20, CDC25B, CDK2, CDK4, CDKN3, CFL1, CHD4, CKS1B, CKS2, CLTC, COL1A2, COL3A1, COL4A2, COL5A2, CREBBP, CSTF1, CSTF2, CTNNB1, CTSL, CXCL8, DARS1, DDX1, DDX10, DDX39A, DNAJA1, E2F3, ECPAS, EHMT2, EIF2S1, EIF2S2, EIF3B, EIF3CL, EIF3E, EIF4A1, EIF4A3, EIF4G1, ELOC, EMG1, ERH, EWSR1, EZH2, FBL, FN1, FOXM1, FSCN1, FUBP1, FUBP3, FXR1, GAPDH, GNAI2, GNB2, GSTP1, H2AX, HIF1A, HINT1, HMGA1, HMGB2, HNRNPA1, HNRNPA2B1, HNRNPAB, HNRNPC, HNRNPK, HNRNPU, HOXB7, HOXC6, HSF1, HSP90AA1, HSP90AB1, HSPA1B, HSPA4, HSPA5, HSPA9, HSPB1, HSPD1, HSPE1, HSPH1, HTRA1, HYOU1, ILF2, ILF3, INHBA, IPO5, ITGA5, ITGB1, ITGB5, KARS1, KAT6A, KHSRP, KIF14, KPNA2, KPNB1, KRT17, LAGE3, LAMB1, LAMP2, LBR, LDHA, LGALS1, LGALS8, LIG1, LIMK1, LOXL2, LSR, LUM, MAP2K1, MAP3K11, MAP4, MAPK14, MAPRE1, MCM3, MCM4, MCM6, MCM7, MELK, MRPL3, MRPS12, MSH2, MTA1, MYBL2, NAA10, NACA, NAE1, NAP1L1, NASP, NCAPD2, NCOA6, NCOR2, NEK2, NFIL3, NID2, NME1, NOLC1, NRAS, NUCLEOLIN, NUP62, NUP88, NUTF2, PABPC1, PAICS, PARP1, PCBP1, PCNA, PCOLCE, PDIA6, PFN1, PFN2, PGK1, PHB1, PKM, PLS3, PNO1, POLD2, PPIA, PPIB, PPP2R1A, PPP2R5D, PPP4C, PRDX1, PRDX3, PRKDC, PRMT5, PSEN1, PSMA3, PSMA5, PSMB1, PSMB2, PSMB3, PSMB4, PSMB7, PSMC1, PSMC2, PSMC5, PSMC6, PSMD11, PSMD12, PSMD14, PSMD4, PTGES3, PTMA, PTPN2, PTPRF, PUF60, PUM3, PWP1, R3HDM1, RAB31, RAD21, RAD23A, RAE1, RALBP1, RALY, RANBP1, RBBP7, RBM42, RBPJ, RCN1, RELA, RFC4, RGS16, RO60, RPA1, RPA2, RPA3, RPL11, RPL13, RPL17, RPL24, RPL7A, RPL8, RPLP1, RPN1, RPN2, RPS11, RPS12, RPS19, RPS26, RPS27, RPS3, RPS5, RPS7, RPSA, RRAD, RRM1, RRP1B, RRS1, RUNX1, SAFB, SAP18, SEC24C, SEPHS1, SERPINH1, SF3B2, SLBP, SLC25A1, SMARCA4, SMC1A, SNRPA, SNRPB, SNRPB2, SNRPD3, SNRPE, SNRPF, SNRPG, SOD2, SPARC, SPP1, SPTAN1, SRP72, SRP9, SSB, SSRP1, STAT1, STIP1, STK3, STMN1, SUMO1, SUMO2, SUZ12, TAF12, TAF6, TBCB, TERF1, TFRC, TGFBI, THOC1, THOP1, TIAL1, TKT, TNFAIP1, TOB1, TOB2, TOP1, TOP2A, TPI1, TPM2, TRAP1, TRIM28, TRIP13, TSN, TUBA1A, TUBB, UBE2A, UBE2C, UBE2N, UBE2S, UBL4A, UBTF, UCHL3, UMPS, UNG, UPP1, USP14, USP9X, VARS1, VASP, VBP1, VCL, VGLL4, WDR43, XPO1, XRCC6, YAP1, YBX1, YBX3, YWHAB, YWHAE, YWHAQ, YY1, ZYX

Column: 10930_2022_10081_MOESM2_ESM.xlsx-down_PPI-node1; 10930_2022_10081_MOESM2_ESM.xlsx-down_PPI-node2
Caption: Supplementary file 2 (xlsx 46 KB)
Genes (196): ACADVL, ACAT1, ACO2, ACTB, ADH1B, ADH1C, AGER, AGTR1, ALCAM, ALDH1A1, ALDH2, ALDH3A1, ALDH6A1, AMT, ANG, AOX1, ARAF, ARFIP2, ARHGEF2, ATF6B, ATP2A1, ATP4A, ATP5PB, ATP5PO, ATP6V1E1, BAD, BCL2, BIRC3, BNIP3, BTK, C6, C7, CA2, CA8, CASP3, CCL13, CCR3, CD19, CD3E, CD48, CD80, CHGA, CHGB, CHRNA7, CKB, COX4I2, COX7C, COX8A, CREB1, CSNK2A2, CTLA4, CYFIP2, CYP2C18, CYP2C9, CYTH1, CYTH2, CYTIP, DCTN2, DHPS, DOCK2, DUSP4, ELL2, ELOA, FABP4, FKBP2, FKBP5, FLT1, FXYD2, G6PD, GABRA1, GABRB3, GADD45A, GFAP, GNAT1, GNAT2, GNB3, GNG4, GOT1, GPD1L, GPT, GRK2, GSTA1, GSTA3, GTF2H1, HCLS1, HMGCL, HSPA13, HTT, ID1, ID3, IGLL1, IGLL5, IKBKE, IL10, IL2RB, IRF4, ITPR1, JCHAIN, KCNMA1, KIT, KLF4, LCK, LGALS1, LGALS9, LGMN, LYZ, MAP3K5, MAPK3, MAPKAPK2, MAPT, MEF2C, MFAP1, MLLT3, MST1R, MTM1, MYL2, MYO5A, MYOC, NCF1, NCF4, NCKAP1L, NEFL, NME1, NQO1, NR0B1, NR3C1, NR3C2, NXF1, OTUD4, OXCT1, P4HB, PAFAH1B1, PCCA, PDK2, PDK4, PICALM, PIGR, PKIA, PLCG2, PLN, POU5F1, PRKACB, PRKACG, PRKAR2B, PRKCB, PRKCD, PRPF6, PTK2B, PTPRC, PTPRR, PUM2, RAB27A, RAB27B, RAB5A, RABGGTA, RAC2, REG1A, REG1B, RIPK1, RNASE1, ROR1, RPL37, S100P, SEC61B, SELENBP1, SGK1, SHMT1, SLC9A1, SNAPC3, SNCA, SP1, SP110, SSR4, STAT1, SURF1, TAF1, TAGLN, TBXA2R, TCEAL1, TCF3, TERF1, TLE4, TLE5, TRADD, TSC22D3, TSPO, USP11, VAV1, WWOX, WWP2, XBP1, XPA, YWHAZ, ZFP36L1, ZMYND8, ZNF592
